Paper: PMC12858354
Gene lists read by software from the paper's tables and supplementary files (Rummagene). Names were converted to human gene symbols, whatever the organism studied; row order is not kept.

Column: mmc1.pdf-3-FBXL20
Genes (12): KANSL1 ZNF850 GATAD2B TLK2 DIP2B NCOA6 MED13 DENND5B NPIPB12 EIF4G3 MBTD1 SLC16A4

Column: mmc1.pdf-4-CAMK1D
Genes (8): CUX1 ZFHX3 ARID1B ASAP1 TMEM120B TYW1B DGAT2 RASA4

Column: mmc1.pdf-5-ITGB5
Genes (14): KRT17 ZNF782 SIPA1L3 AGO2 TMEM165 BCAM MGAT4B SVIL FOXN3 TMEM179B ANKDD1A FRMD5 MT-ND1 DOCK5

Column: mmc1.pdf-6-MLLT10
Genes (12): ASXL1 ZYX VANGL1 RFTN1 PIGQ TIMP2 MRPL23 HMGA2 RALB WAPL EEF1A2 GCLM

Column: mmc1.pdf-7-LRP10
Genes (12): FAM220A FNDC3B SLAIN2 DCBLD2 LAMP1 CAVIN1 POLR3D IBTK TYRO3 AGPS ACTR2 CCDC6

Column: mmc1.pdf-8-LTN1
Genes (14): ALG2 SLC33A1 PGM3 ARMCX3 HERPUD1 TRIM32 HMOX1 FICD GORASP2 SRPRB DNAJC3 OSBPL2 DNAJB9 FKBP14

Column: mmc1.pdf-9-Unnamed_0
Genes (14): TICAM2 KLF10 TMED10 SSR1 DNAJC10 SND1 SEC61A1 CYB561 SEC24D DRC9 CANX GFPT1 SSR3 TMED7

Column: mmc1.pdf-10-LMAN1
Genes (12): C4A CDK2AP2 PDIA3 SEC61B NANS FBXO16 MYDGF SEC11C PLPP5 PPIB OSTC SERP1

Column: mmc1.pdf-11-Unnamed_0
Genes (9): GMPPA SMIM14 NUCB2 ZSCAN31 TXNDC15 SSR2 HM13 TMED9 P4HB
